Gene lists read by software from the paper's tables and supplementary files (Rummagene). Names were converted to human gene symbols, whatever the organism studied; row order is not kept.

Genes (47): ADCY5 AHI1 ATG5 BLTP1 CD58 CUL2 CUX2 DEAF1 DGKQ DNAI4 DNMT1 ERAP2 EVI5 FYCO1 GRIP1 HNF1B IKZF1 IKZF3 IL22RA2 INAVA INPP1 IRF1 ITGAM JAK2 LTF MACROD2 MAP3K7 MST1R NSD1 PLCL2 PRKAA1 PUS10 RNASET2 SHISA5 SLC26A4 THADA TNFAIP3 TNIK TNIP1 TNS1 TP63 TRPV4 TTC34 TYK2 USP34 WNT11 ZNF365
Column: fimmu-11-00030.nxml--Gene
Caption: any autoimmune/autoinflammatory disease. The detailed features of 67 significant pleiotropic genes are shown in **Table 2**  The features of 67 significant pleiotropic genesADAD1aADCY5AHI1ATG5C1orf106C1orf141aC5orf56CALUaCCDC136aCD58CIITAaCLEC16AaCUL2CUX2DEAF1DGKQDNMT1EFR3BaERAP2EVI5FGF2aFYCO1GRIP1HNF1BIKZF1IKZF3IL22RA2IL23RaINPP1IRF1ITGAMJAK2KIAA1109LINC00271LOC101927051aLOC285626LTFMACROD2MAGI3aMAP3K7MAP4K4aMPZL3aMST1RNSD1PAPOLGaPLCL2PRKAA1PTPN2aPUS10RBM17aRNASET2SH3BP1aSHISA5SLC26A4THADATNFAIP3TNIKTNIP1TNS1TP63TRPV4TTC34TYK2USP34WDR78WNT11ZNF365

Paper: PMC7008725
